Gene lists read by software from the paper's tables and supplementary files (Rummagene). Names were converted to human gene symbols, whatever the organism studied; row order is not kept.

Genes (11): B3GAT1, CD19, CD226, HLA-E, KLRC1, KLRC2, KLRK1, LAMP1, NCAM1, NCR3, PTPRC
Column: BLOODA_ADV-2025-017707-mmc1.pdf-0-Antigen

Paper: PMC12870776
